Paper: PMC13629568
Gene lists read by software from the paper's tables and supplementary files (Rummagene). Names were converted to human gene symbols, whatever the organism studied; row order is not kept.

Column: peerj-14-21670-s001.docx-0-Phenotype; peerj-14-21670-s001.docx-1-Phenotype
Genes (70): ADA ARTN AXIN1 CCL11 CCL13 CCL19 CCL2 CCL20 CCL23 CCL25 CCL28 CCL4 CCL7 CCL8 CD244 CD274 CD40 CD5 CD6 CDCP1 CSF1 CST5 CX3CL1 CXCL1 CXCL10 CXCL11 CXCL5 CXCL6 CXCL9 DNER EIF4EBP1 FGF19 HGF IFNG IL10 IL10RB IL12B IL17A IL17C IL18 IL2 IL20RA IL22RA1 IL2RB IL4 IL5 IL6 IL7 KITLG LIF LIFR LTA MMP10 NGF NRTN NTF3 OSM S100A12 SIRT2 SLAMF1 SULT1A1 TGFA TNF TNFRSF11B TNFRSF9 TNFSF10 TNFSF11 TNFSF12 TNFSF14 TSLP
